Source: Rummagene, which extracts columns of genes from supplementary tables. Genes are given as human symbols even where the study used another organism, and not in the table's order.

Genes (22): ALG1 ALG12 ALG14 ALG6 ALG9 ATP6AP1 ATP6AP2 ATP6V0A2 DHDDS GMPPA MAN1B1 MOGS NANS NUS1 PGM1 PMM2 RFT1 SLC35A1 SLC35A2 SLC39A8 SRD5A3 SSR4
Column: JMD2-66-e70011.nxml-TABLE_1-Genes

Paper: PMC11969085
